Source: Rummagene, which extracts columns of genes from supplementary tables. Genes are given as human symbols even where the study used another organism, and not in the table's order.

Genes (6): DCBLD2 LOXL1 MMP14 MXRA5 PLAU VCAN
Column: v1.xml-TABLE_3-Characteristics

Genes (130): AADAC ACOT13 ADAMTS6 ADIRF ANPEP AQP4 ASAH1 ATP12A BCAM BEND6 BMP7 BPIFB1 BUB1B CD2 CD3G CD52 CD86 CFAP144 CFAP276 CIMIP1 CIT CLMP COL17A1 CSF1R CST6 CXCL14 CYP2F1 DIAPH3 DLGAP5 DNAAF1 DPYSL3 ECRG4 FBLN2 FCGR3A FER1L6 FGF5 FGFR2 FMO2 FOXS1 FPR3 GDF5 GFRA3 GKN2 GPR171 GPRC5A GRIN2A GUCY1A2 HAVCR2 HHIP HNRNPH1 HOATZ HPGD IGFL2 ITK ITM2A KANK4 KIF15 KIF2C KIF4A KLRB1 KLRC2 KRT23 L1CAM LAMP3 LRRIQ1 LTF LYPD1 MKI67 MMP13 MNDA MS4A7 MSMB MUC13 MUC21 NKTR NTM NUF2 PABPC1 PBK PCDH9 PCP4 PCP4L1 PDE3B PDLIM3 PGC PIGR PKMYT1 PLA2G1B PLXDC2 PTPN7 PYHIN1 RARRES1 RNF213 RPL3 S100A10 S100A9 SCGB3A1 SCGB3A2 SDCBP2 SFTPC SFTPD SLC5A8 SLC8A1 SLCO2A1 SNTN SPI1 SPMIP6 SPOCK1 SRPX SRRM2 STEAP4 TF TFF2 TGFBI THBS4 TM4SF18 TM4SF4 TMEM190 TMEM45A TMPRSS6 TNNC2 TRIM9 UPK1B USH1C VMO1 VMP1 VTN WFDC2 WIF1 WSB1
Column: CCS3-20-e70114-s002.xlsx-Supplementary_Table_S1-Gene

Paper: PMC13760549
